Paper: PMC11821541
Source: Rummagene, which extracts columns of genes from supplementary tables. Genes are given as human symbols even where the study used another organism, and not in the table's order.

Column: 41588_2024_2054_MOESM2_ESM.xlsx-Table_S4-Unnamed_1
Genes (59): MSH4, HTT, MSH3, POLD3, RNASEH2A, PARP1, POLH, ERCC5, DNMT1, SIRT6, ERCC1, LIG4, EXO1, POLE, CCDC82, POLD2, UNG, RRM2B, CREBBP, MSH6, POLQ, FAN1, LIG1, MSH5, ATM, SETX, SMARCAD1, TDP1, RAD18, PMS1, POLD1, POLD4, SETD2, HMGB1, DNMT3A, GPR151, UBR5, MCM9, SETDB1, HDAC6, MSH2, DHFR, WRN, MLH3, OGG1, ERCC3, POLB, POLN, SUPT4H1, FEN1, PCNA, PMS2, RNASEH1, LIG3, TCERG1, MLH1, SLX4, TCEA2, XPA
